Paper: PMC12679811 (part 2 of 3)
Source: Rummagene, which extracts columns of genes from supplementary tables. Genes are given as human symbols even where the study used another organism, and not in the table's order.

Column: JMV-97-e70742-s005.xlsx-Suppl_Table_2f-Unnamed_4; JMV-97-e70742-s005.xlsx-Suppl_Table_4b-Unnamed_4
Genes (2012): TMEM220 PBK HAO2 COL1A2 SLC27A2 ORC6 SIGLEC14 CFAP68 PAPLN CYP2D6 PLGLB2 TUBB2B SHOX2 ROR2 GNE MEIOB KAZN RBM34 SULF1 AFM CDC20B BHLHA15 DAO PI15 FSIP1 FAM180A DDT CDNF RNASEH2A GAL3ST1 UGT2B28 SEPTIN8 GDF2 IGDCC4 S100P MT1M APOA5 SLC7A2 GPD1 HKDC1 NEB RNF157 AVPR1B ELFN2 MRAP2 SRD5A1 MT2A GOT2 STEAP1 PMCH SPC24 C1QTNF3 H2AC12 CCN6 SLC5A3 SPP2 KNTC1 FAHD2A ATP6V1C1 APOA1 KIFC2 FAM110C GGACT LIPC FPR2 FBXO43 CLEC3B CYP19A1 SACK1B H3C6 RXFP1 CLDN15 MPZ NAAA GPSM1 LAPTM4B TAGLN2 PPP1R14C CRYBG2 CD109 ACAA2 SLC41A2 CHST7 ADCYAP1R1 ADGRB2 TLX1 PPARGC1A SPATA6L SMARCA4 PRAME SH2D4B AURKA MYOM2 ADAM15 CXCR1 SESTD1 MAPK12 TNFSF11 PER1 GBP2 XDH GRIN2B MT-ND4L H2AC7 B3GALNT2 DMBX1 PRTFDC1 PRUNE1 LOC102724560 KCNJ6 PLK1 SHC1 TNFRSF10C GABBR2 PLXNC1 PROS1 PGM1 ZBTB9 SCAMP5 ANXA2 CKAP2 NXT2 GABARAPL1 DBF4 LHFPL4 HSD3B1 COL22A1 CXCR2 CFAP251 GC ARID3C CDCA2 RIBC2 SULT1A2 ENTREP3 FITM1 SPARCL1 TMEM106C FERMT1 H2AC19 RMI2 CACNA1S RCL1 ITIH1 ERRFI1 MFSD2B PAQR5 ZNF391 BCAT1 H2BC21 HAO1 SOSTDC1 COLEC12 APOL1 H4C9 TES TLCD4 CXCL12 BIRC5 TUFT1 MOSPD1 ITGA6 ABHD6 BCAN HELLS HPX IBSP ZGPAT SCRIB CENPK LOC112268307 DNAJC6 TTC39A CRIPTO FOXN4 NPFFR2 ARMH1 MFGE8 PPP1R1A ADGRE3 RTKN2 ADM LILRA2 TCF23 BNIP5 APOF KIAA1614 DHRS4 DGAT2 USH2A FOSB FAM3B DCAF8L2 IVD OCA2 PPP4R3C LIPN CELF6 SUCO MLIP UBE2Q1 DHRS13 EPB41L4B GNMT SCG5 ARHGEF11 TRPC6 CTTNBP2 ZSWIM5 TEX26 DQX1 EHD3 CACNA1G ESCO2 RASGRF1 SMC1B CDC20 CA2 MGMT ANXA8 RAB3C VWF DBNDD1 PGM5 ERC2 NMUR1 LURAP1L TCF21 PARP1 ADRA1A SERPINA4 GADD45B BMP7 CPD CISH SLC1A3 HEY1 AKR7L IYD STRA8 ZFP41 MARCHF4 H2BC13 SCP2 LOC102724813 ARFGEF3 ETS2 ZKSCAN3 CAMK2B SYT5 SLC35D1 PTGFR PLG FBP1 GPM6A MAP10 ITGA9 BBC3 PRKAR2B SF3B4 DBN1 MCM4 EPPK1 SULT1C2 CLIC1 SKA3 MT1X SCN11A STAB1 IDO2 CEP131 ORM2 WNT2 SORL1 SAPCD2 ROBO2 FBXL18 RECQL4 XG PTGR1 PLIN2 POU2AF3 TAF6 UHRF1 H1-5 NTM MCM2 SOX11 FAM13C MYBL2 VCAM1 ZNF92 VASH2 MRC1 HK3 E2F8 PGLYRP2 MFSD2A ACSL1 FAM20B CCR1 CD163 PDE2A GABRA5 ITLN1 NXF3 FLNC HRG CILP GRHPR ADH7 NUDT1 SLC24A5 ZNF792 TENM1 PON3 KITLG PIK3R1 EBF2 MAMDC4 RIPK4 FPR1 RBP4 SALL2 EPS8L3 CFD MAPK8IP2 ERI2 CYP17A1 LDHAL6B TTPAL CMBL RDM1 PCDH9 GAP43 UGT2B10 GPC3 SRXN1 SLC28A1 GRPR GREB1 CYP8B1 FXN EXO1 RPL22L1 OTUD6B CTNND2 ZNF93 HPS3 SMC4 CHST4 TICRR SULT1A1 BICDL1 HSP90AB1 ZNF83 PRUNE2 P4HA2 TMEM98 HBD SLC9B2 LST1 THY1 SULT4A1 BPY2B PDGFB ZBTB41 N4BP3 HILPDA TRNP1 DKK3 WNK4 SARDH PTK7 ADCY1 H3C4 BCAS1 MT-ATP8 GORAB SUCNR1 MAGEA3 SAMD5 ARHGEF2 DCDC1 CLEC4D TMEM25 NCAM2 FGG ARG1 E2F1 SERPINI1 FHAD1 CAP2 RSPO3 EI24 SLC5A6 JAG1 GRIA2 CPEB3 VTCN1 HBA1 CPED1 CENPL LOC105377864 DDX39A MTR ZNF517 EHF SYCP1 DSCAM H2BC6 TRIM58 BHMT SERPINH1 FAM222A CYP26A1 RASAL2 OR2B6 NOTCH3 FXYD3 RAB11FIP4 PRR15L CLEC4G SPACA7 SACK1H SDS CD14 PRODH2 KIF11 NT5DC2 PDE4C FIGNL1 TMEM119 AFF2 PXMP2 CDH11 CFI KCNG3 GSPT2 KCNJ12 INAVA CDC6 GGH GNPAT KIFC1 ADH4 SOWAHA PDGFA GNAL MSI1 GLS IRF2BP2 PLCB1 POTEF FIGNL2 CYP39A1 PBLD MCIDAS DACH1 SLC9A2 MMP9 CYP2A6 RGPD2 PAQR8 STEAP2 FEN1 MT-ND2 MTHFD1 POLD1 HBB AGL TACC3 DSCC1 LECT2 WDR62 CFAP61 PROZ PPP1R3B P2RY12 LAD1 SPINK5 P2RY13 CREG2 ADGRG2 PLXNA4 TGDS CHRNA4 ARHGAP10 PSRC1 MAN1C1 SLC25A47 MFAP4 TRPC7 KEL IL20RB DTYMK SLC26A6 CA8 FBN1 C1orf35 CERCAM IGSF3 MNS1 NRG1 TERB2 ROBO1 IL19 COL6A6 TRAPPC3L NFIL3 CYP4F2 DHRS1 CD34 APOC3 PLGLB1 EPHB1 STEAP3 VSIG4 NGFR LILRA5 KIF4A ACADS NEIL3 ANGPT1 ABCC10 FTCD EDARADD ADH1C GCKR H2BC9 SLCO1B3 CPA6 TCEAL9 MYO15A PKIA TRPC4 CPLX2 RNF125 CYP4A22 NTRK3 MOGAT3 NCAPD2 FYB2 DNAH14 CACNA2D2 KLK10 DAB1 TRPV3 GCH1 C6 RBM3 RIMS2 ARHGAP11B NR4A3 NRXN1 ESYT3 GYS2 ZNF696 CAPG INSRR PCLAF H2BC7 ADAMTS18 BASP1 HSPB1 BMPER ANKRD45 P3H2 CCN3 NR2C2AP DIRAS3 OLFML2B MASP1 FAM9B GPAT3 INMT H2AC16 ACSM5 EHMT2 FLVCR1 STIL ADGRG7 SLC46A3 PTP4A3 ZNF28 KRT23 CYP2B6 CLYBL LRRC45 CDH13 HMGB2 SHMT1 SLC35F3 PLIN1 CYP4V2 TTK COL8A1 SLC52A2 SLC34A2 CAT PANK1 HMGCS2 ST6GALNAC5 MEP1A ANG MYT1 GMFB KCND3 PTH1R MT-ND1 CD4 GCDH CDH23 PRCC IRAK1 CHST6 BMP4 CLIC6 TLR4 H2AC15 GK3 BCHE LRRC55 IRF8 LCAT NGF INTS7 NFAM1 KIR2DL1 LOC102723475 TREM2 TRIM71 GALNTL6 EDIL3 FEZ1 MT-ATP6 NAV3 COL7A1 TARBP1 NSMCE2 LCN2 VCAN H2BC17 LHPP SORT1 HAMP SPIC SIGLEC1 PTGER2 KBTBD11 ZNF623 TMEM45A CSAG3 EREG CCL14 PLCB4 PRR11 MEOX2 MPZL1 OR13A1 COL1A1 AMDHD1 COL5A2 CYRIB IGFALS IGDCC3 QRFPR KCNE1 GLMP SYT10 C1R SDHB SIPA1L2 IRX3 HTR1F EPRS1 CTH PRC1 SLC17A3 PAIP2B PSMG3 LRCOL1 DNMT3A COCH IL33 IGSF1 ZMYND12 FAM169A CYP1A2 XTBD1 RRM2 PCNA POTEI FOXM1 TXNRD1 OSR2 DLGAP2 ESPL1 MTBP S100A9 TTC36 BOP1 FANCB PHACTR3 CTNNA3 TENM3 CLC PDGFRB STAB2 CNDP1 CKAP2L ASPDH CAD CFTR CLSPN ECHDC3 SMOC2 SLC22A10 CFP TMEM82 ADAMTS13 ACAT1 NAP1L1 FZD6 PTTG1 ANKRD55 NDNF HMGCL BTNL8 SLCO1B1 SLC19A3 TESC HSD3B2 HTR2A CCDC190 SRD5A2 ALDH3A1 ADGRD1 ACSM3 HOXA13 IL1RAPL1 KIF18A NLRP12 H2BC15 TEAD2 ACOX1 CCT6A PALLD LILRB5 THEMIS2 CPT2 NDRG2 SLC6A20 NEK2 TPPP2 S100A12 FAM111B MYO10 ANKRD37 ENTPD8 MT-ND6 APOH SOX13 H2AC21 PRRX1 HSD17B13 CALN1 NCAPH BCKDHB PTGS2 FMO1 SLC38A4 TSPAN11 CCL20 NR3C2 PRG4 FAM228B SERPINA11 GPR146 CDCA5 H3C8 AKR1C4 H2AC17 RYR2 PTH2R UBD RSPH10B2 CENPH FAT1 CDC25A THEM5 DUOX1 AVPI1 HJURP ASPM SLC4A4 NUF2 PARPBP ALDH1B1 CADM2 ITPKA CEACAM20 ACAA1 SLC30A3 PEA15 VPS45 SC5D HMOX1 MFAP3L TEX11 HAND2 SALL4 EGR3 TBCE MT1F JRK ADAMTS20 TRIM59 GSTM5 C8orf33 DUOX2 CDKN2C SIGLEC11 CTSE ANXA10 DCDC2 CFHR3 CLEC4M LOC112268067 UBAP2L LGR5 RANBP3L PPP2R2C TESMIN UGT2B17 JPH1 WFDC1 XCL1 SULT1C3 ARHGAP39 KMO RNF213 TIMD4 PTPRB MELK PWWP3B DYDC2 ADH6 CDC7 CENPE FREM2 TDRKH LPAR4 BPY2 TDRD5 CCDC80 FAM163A PCDHB5 F13A1 C1S PDLIM7 OTUB2 HES6 RGS10 BARD1 ABCC9 G6PD F11 H2AC11 RGPD1 TROAP MSH2 CLU GALNT13 TFPI2 PCCA FSAF1 CXCL2 RPL39L MT1A EYA1 SLC44A5 UCK2 HOXD3 GADD45A GSDME GLOD5 DIPK2B STMND1 LINGO2 MARCO FGF23 CENPI MGAM2 TRAIP SFRP5 DCN MACROD1 ACAD11 NUDCD1 IL1RAPL2 SLC39A12 CYP2E1 NAT1 ANKS6 ALPK3 LPL DTNA RBL1 FLAD1 AGBL4 CSRNP1 CNNM1 RCAN1 AHNAK2 TLL2 H2AC13 HOMER1 CTNNA2 GPT2 SQLE LMNB2 F9 TTC9 ARHGEF26 PNMA1 OAT MAGEB17 MYB EFNA4 TGM3 TUBB8B STX11 CWH43 PIK3R2 CCNB2 PCDHB14 S100A8 OIT3 GRIA3 SLC1A7 ID2 C1QB ETV4 NPIPB15 RAB3D SUSD4 RPE65 SP5 STMN3 TMEM237 LTK RAB20 LYVE1 TRIM11 BTG3 HMMR MRO CLEC1B KIF20A NQO1 CEP55 TMEM163 PYCR1 FKBP10 ALLC H2BC11 GPX7 PCK2 IL13RA2 PAMR1 HMGA2 NCAM1 EFEMP1 ISX SIGLEC9 NSD2 SLC26A3 SH3PXD2B BNC1 NCKAP5 ZNF726 SLC7A11 SPOCK3 COL15A1 RBP5 IKBKE MAT1A ACACB C8B KCP PLOD3 E2F2 ASPH SPATA22 DNAJC25 FANCD2 OSBP2 RAB26 LOC112268016 ATP1B1 SPC25 MSTO1 F2RL2 INTS3 RAG1 MCM6 NKX3-1 ZNF610 COMT EVPL NUDT10 SHISA9 RAB3B C1QC KCNN3 IGFBPL1 TSLP C8A SLC2A9 SOX9 CFAP74 VNN1 CREB3L1 DGKI FGB MYEF2 GHR DIPK1C PLPPR1 CAPZA3 YWHAZ F2 CRHBP RHPN1 C1RL AIF1L EPCIP IGF2BP3 SULT2A1 HTR4 ADAMDEC1 EZH2 C21orf58 IDNK MYO18B ATAD3C GCNT3 ZNF251 CASTOR2 COL26A1 PGA3 MAP4K4 ACKR5 H3C2 CABP4 CLGN CHST10 TMEM65 SCG2 GLYCTK SLC25A34 MFSD6 SPON2 TOMM20 COL4A2 SHCBP1 KIF21B CD1D LRRTM3 RAP2A BLM CCNE2 PDE7B CHRNA3 H2AC18 CLDN10 SPTBN2 MFAP5 MATN3 DEPDC1B LRRN3 FRMD3 FOLH1 ESRRG GSTA2 CIP2A ASPG SLC2A5 ZNF669 AZGP1 LIFR PFKFB2 FBLIM1 NPY5R ID1 DLL4 WDHD1 ATAD2 PRXL2B TMEM132E PHF21B MCAM GADD45G NOL4 SGO2 RND3 COG2 CD244 AZIN1 CNIH4 OR13C5 GPR88 EIF5A2 HCAR2 LMNB1 GSDMC RRS1 TPX2 GLP1R DMGDH REG3A RASGEF1B DYNLT5 NOX4 ACOT2 CYP2A7 PZP FANCE OTOGL ARHGAP11A TREM1 FOXP2 COLEC10 AXL SLC38A1 EDNRB TPRN RIPOR3 PLVAP SLC34A1 GABRR3 OLFML3 GRIN2A RASL12 SPRYD4 ST8SIA6 IQGAP3 FRRS1L PRR32 ALDH6A1 UXS1 ASXL3 MGP HGFAC UGT2B11 MAGEA1 GAD1 TMEM200A CYP4A11 CCNE1 NR1I2 CCBE1 ESM1 CPAMD8 ADH1A TNFRSF19 MS4A6A FABP4 DKK2 LOC101927375 BMP5 FAM229B SEMA7A KDM8 SNRPE RNF43 CCR9 SKA1 CCDC170 MEX3A SPAG6 COL9A1 ANGPTL6 CAPN11 FAM149A PHGDH C2CD4D MCM3 NPHS1 NEU1 GLYATL1 PDZK1IP1 CYP2C19 PTPN14 CCDC152 PDE11A IL6 LAMA3 C3orf85 PHYHIPL GPRIN1 FBXO40 RDH5 CDC45 CETP BCAM TAFA4 DMBT1 AGO2 HPR PAPPA2 TMEM74 ABL2 B4GALNT2 PSAT1 GSTA1 HSPA2 SCIMP SEPTIN3 MCC GNAO1 MAP1B PSPH MMRN1 SMAD9 PCDHB2 LDHD LILRB2 AURKB SDC3 GTSE1 PABPC1 ESR1 NTF3 SIX4 H2BC18 PLPPR4 FGA KCNJ16 ALKAL1 ATRNL1 CYP3A43 MIP FFAR2 ATOH8 NANOS1 MT1H ZNF730 TBX20 TRAM1L1 H2BC8 SLC9D1 TEX50 ACSL4 SLC22A1 MYZAP PHYHD1 MMP11 MTUS2 ZNF300 KLRF1 TMEM132C MYO1A TOP2A DIAPH3 CYP4F12 KCNC1 EPHX2 POLQ TREH CDKN2B DLG5 FETUB MLYCD SFRP1 MROH1 DLGAP5 MMP12 ALB ENO3 SIGLEC5 MYO16 ITGA2 PRKDC MTMR11 CHIT1 SACK1D GSTA4 SIX1 CKAP4 IGFBP3 TMC5 UGT2B7 KIF2C ETNPPL LOXL1 RETREG1 LOC728743 UGP2 CILK1 ABAT ACOT1 TRIM16 H3C14 TAT SPDL1 SSTR3 SIGLEC16 DISP3 LY6E BIRC3 ABCA8 SOX4 TRPS1 MSL3B MS4A6E AKR7A3 TONSL STEAP4 DESI2 OTX1 RD3L PLSCR4 ATAD5 RUMY4 ZNF727 NCAPG CCT3 SLC5A1 CES4A CBFA2T3 MEP1B DLEC1 SEMA3G ADGRE1 BBOF1 PTPRT CDHR2 TMIGD3 ZNF695 DYNC1I1 PDK4 MCM8 CHRM2 BUB1B VIPR1 FNDC5 DUSP1 ZFP1 PXDNL TPM2 SMYD2 SSUH2 THSD1 CYP2C8 GPR180 LRRC1 PGA4 SCN4A SLC51A EPHB2 HTR3B MYH4 EXTL1 PAFAH1B3 LGI1 COA6 APCS H4C14 LEF1 HOGA1 NECAB3 OR51E1 TIGD5 ACMSD GSTA3 FCAR RNASE4 C10orf71 LOXL2 LIN9 H4C4 ZNF581 ITGAD IGF2BP1 PLAAT3 GOLM1 TNNT2 DUSP10 TP53I3 TRPM8 CENPA NPR3 SCAMP3 ZNF572 ELAVL2 C9 KPNA2 CYFIP2 GALNT14 DTL DCXR RAD51AP1 H1-3 EPHA10 TMEM150B RDH16 PROC CKB ABCB5 RHEX FCGRT CXCL11 MKRN3 UBE2C SERPING1 ATP6V0D2 OR1J2 PLA2G4D KCTD17 FSTL4 PLA2G4F PLAC8 VWA2 TRABD2A IL27 FAM133A ACAN F8 CCNB1 WDR76 TRPV4 TRIB1 RUMY2 VAX2 ADRA1B TCHH MT-ND4 COLEC11 ZNF687 APBA1 ST6GAL2 FOS SLC45A4 NLRP14 SREBF2 TCIM UROC1 ADH1B MOGAT2 H4C8 NDC80 CLEC12A FCN1 RNF152 PODXL2 OR1F1 BBOX1 PAQR4 GBA3 PM20D2 MS4A8 HSD17B2 AIFM2 GBA1 ACTG2 ZNF883 ACTN2 MST1 TOR3A GNAZ STC2 PCSK9 JAG2 RRAGD PCSK2 TM6SF2 C9orf57 KCNK9 VPS72 SLC39A5 MND1 CPN2 FCGR2B ADK GRHL2 FANCC H2AC8 TMEM178B THRSP PEMT EPHA2 GABRQ MT-ND5 PROM1 CBLN2 C12orf75 ABLIM3 QDPR RACGAP1 P3H4 EGR1 H4C15 ANKFN1 TKFC NHSL3 SGO1 NOP9 MTCL2 RAB34 RFC4 NNMT ENAH ECHDC2 NDST3 CCNA2 SLC38A2 HAPLN1 CYP2D7 SYT9 G6PC1 AGXT2 CLTRN AKR1B15 SIGLEC7 CCR6 MAGEC2 ORM1 PDZK1 GNG4 UBE2T B3GNT5 CA5A HS6ST2 MT1E DHRS4L2 CSMD2 SRPX S100A10 SKAP1 FCN2 ZWINT LTBP2 IQCE RASEF TGFB2 PTHLH SLC25A15 SUCLG2 PIGC NDRG1 ACSM1 BROX UNC13A NRXN3 CYP2J2 TNRC18 GOLPH3L NR4A2 EEF1E1 SLC17A8 TDRD1 SERPINB2 HPGD POTEE ACRV1 CD46 PIPOX ZFP36 HP MID1IP1 NPNT ANO1 GMNN UBE2S STRA6 HMGN4 CDCA7 TBC1D16 MCOLN3 ITIH6 FGR TP53TG3D CKS2 HDAC11 P2RX3 IGFBP4 DCAF13 LRRC14 AMBP TCF3 XRCC2 AKR1B10 FAH PALM3 TEK PGGHG MUC5B ZBED2 CCDC34 MYH7 C1orf198 DKK1 GPAA1 NOCT CD5L KIAA2012 PODXL FER1L6 ACOT12 DHODH KLKB1 STMN2 CRIPTO3 GBP7 PLAU H2AC4 H3C10 GRAMD1C PLP2 FOXO1 HADH ACADM FCGR3A E2F7 RRP15 MDK RHBG ECT2 ECM1 IL1B MOGAT1 SLCO2B1 BMP10 N4BP2L1 SMPX KLHL23 PCDHB11 MAD2L1 SLC27A6 PCK1 DPF3 ERCC6L SLC27A5 IL12B GHRHR HTR1D TCF19 STK17A PLAUR ST6GALNAC1 RFX5 SPART SPIRE1 C10orf67 ACSM2A H3C15 CKMT1B ACBD4 MT-ND3 RBP7 CDC25C ZNF681 ZNF724 ANO4 PITPNM3 KIR3DL2 PCDHB13 LOX NT5DC4 CELF5 CR1 GLDN ZNF99 ARK2C ABCA12 TSPAN7 TFAP2A TUBE1 ANKRD29 RBM24 ACADL ITIH4 NAT2 TTC13 NUP133 CHML GSTZ1 SULT1E1 CDKN3 SAA4 FAP PADI4 PLP1 STXBP5L PRDM16 BTNL3 CSMD1 GALNT5 RTL5 PLPP3 ZNF385B MAPK13 FAM13A RAMP3 HEATR1 CYP3A4 SOCS2 PRKAA2 JCAD ADGRA3 ASS1 GLDC KIF23 CELSR3 NUSAP1 PAGE4 KLHL12 SNAP25 PNPLA7 CABYR GTSF1 SLC25A25 CSPG4 CYP2C18 FXYD1 SLCO6A1 CTSL KCNH4 RUMY3 ZNF711 HOXD8 ACADSB SEZ6L2 OGDHL RGS5 ATP9A CD200 ZNF560 RSPH10B HSD17B6 MAGEC1 SPOCK1 KNL1 COL4A1 CXCL14 TPTE HAAO LPGAT1 MICB FGFR3 LRRC3 CDCA4 BCL9 DEPDC7 MAP2K1 GRIK3 TIGD1 ACLY CDH8 MT1G GLUL MUC6 C21orf91 GLTPD2 VMO1 CCNF AKR1D1 KCNQ3 TTR ZG16 MKI67 CA12 SMG5 TUBB2A CSPG5 REEP6 OSBPL3 HMGCLL1 GPR160 IL1RAP ALDOB SGCE CFAP144 CBS ADAM22 HBA2 H2AC20 SLCO2A1 BDH2 ZNF704 CELSR2 KCNN2 KIF14 SLITRK4 MBL2 MYO5C TBX4 SLC10A1 AGPAT2 LDLRAD1 ARHGAP40 CP GCGR TRIB2 THBS4 TF SMPD3 FABP1 PHLDA3 SIGIRR NALF2 ZBED8 CENPU SMIM24 STXBP6 SPSB4 HGF PON1 ZIC5 PSMD4 BKGD CD300A COL25A1 DYDC1 PTCHD3 MAP7D2 TPM1 MPC1 ACY1 MMUT CYP2C9 BUB1 MOXD1 NWD2 METTL18 TMEM132A TRIP13 ASPA MEFV FCN3 SPAG4 NPY1R THBS2 GPR158 BRINP2 CCT6B TRIM31 BEX2 C1QTNF1 SFRP4 ACOX2 LPA C5orf46 PYGO2 FCGR3B APLN LIME1 SERPINE2 VSTM1 LAMC1 ORC1 ACTA2 SLC7A8 LRAT PLK4 ST3GAL6 NXN USP43 KIF2A MGAT4A ACBD6 MSRA TRIM47 TMEM154 NES INTS8 HEY2 LILRB1 TMEM26 DLX6 GINS1 CCL18 PHYH TBX15 CENPW PKDCC SEZ6L ADRA2B IGF2BP2 CDA DMKN TECPR1 ADIRF MTFR2 GLS2 CKMT1A TUBA1B STRIP2 CSMD3 THBS1 SOCS3 CDCA3 KIAA1549 CTHRC1 H3C13 PLAG1 LYZ SSC4D ILF2 PLXDC1 DCX GABRE ECHS1 ATP13A4 ARMC6 FBXO32 SCNM1 COL24A1 CDK1 CNTN3 LINGO1 KIF15 SLC25A20 SLITRK6 MSH4 PEX11G GASK1A ARID4B OLFML2A TAS2R60 HOXD4 ALDH2 SDSL CTSV SIK1 CDKN2A SIPA1L3 CDC14C KCNJ5 EFNB3 ALDH8A1 SACK1F MAP2 BCO2 DNASE1L3 DBH GJC1 HMGA1 DACH2 RIDA ETFDH BAIAP2L2 GRAP CSF3R GLYAT CLK2 RNF212 KCNJ10 AGXT PCDHB8 SNX27 FXYD6 SGCZ LNP1 SLC6A13 STMN1 DNAJC12 SLC6A8 DEPDC1 KIF18B PRIMA1 C9orf152 SHISA3 TMEM252 EMX1 CDCA8 CPXM1 ZBTB33 RNFT2 AADAT SSR2 EHHADH CES5A NTAQ1 DCAF16 TKT GCK SPATS2 LRRC4 GNA14 ANLN CCR8 TDO2 H2AX ZNF761 CIDEB PNP CD300E H4C5 HHIP FSD1L IGF1 MMP14 BEND4 DDTL H2AC14 KIF20B SIGLEC15 MCM10 CBX8

Column: JMV-97-e70742-s005.xlsx-Suppl_Table_3a-Input_data_was_utilized_to_training_and_test_the_LDA_model; JMV-97-e70742-s005.xlsx-Suppl_Table_3a-Unnamed_151
Genes (316): CXCR4 FOS CSPG5 ADAM22 AVPI1 TGFB2 CCL20 EGR1 MNX1 CLU INAVA JCAD AGTR1 SLCO2B1 FFAR2 SHH XCL1 KIF14 CCL14 GAD1 BMPER OSMR RETREG1 FCGR2B RHEX WDR62 DMBX1 VXN CCL19 TREM1 RIMBP3B HTR4 GHR DISP3 MDK HOMER1 SHOX2 DLX5 DDT CD4 CXCL6 CHRNA3 MBL2 RACGAP1 C8A FGB C7 C9 THBS1 SERPINI1 S100A12 NGF CXCR2 CHI3L1 CCL18 ORM1 EGR2 NTRK3 HLA-DRA NDNF PTGFR MSI1 NAP1L1 PDE2A MTARC1 ITGA6 ACKR3 CTSL ARHGEF2 SLC5A1 PTGIS TREM2 NTF3 LILRB1 ANGPT1 SULF2 ERC2 IL7R SYT5 CXCL12 LIFR IRX3 DBH HLA-DRB5 TUBB2B LYZ PCDHB14 ANOS1 IRF8 FGR SLC22A3 BMP5 SHMT1 TMIGD3 GABRE UBD SIX1 B3GNT5 MAP1B SORL1 MEFV SLC4A4 PTGS2 DCDC2 ADGRL3 IL1RAP CDH8 CTSE CTSV C6 IL11 GRIN2A ADRA1B NQO1 IRAK1 IFI30 VAX2 HAND2 IGF2BP1 CHRNA4 TENM3 ROR2 CXCL11 ABCC9 IFI16 HMOX1 IL13RA2 CYP1B1 SAA1 TAFA4 VCAM1 STIL ADCY1 HTR1F MARCO GABRP SIGLEC16 TSLP CD24 BMP2 HAPLN1 TASL BCAN PLP1 GRIN2B DLX6 MSH2 S100A9 PLPPR1 IGF2BP2 CACNA1A CCR1 BMP7 SLC1A3 CXCL2 JAML CRHBP CSF3R HLA-DQA2 NFAM1 PCDHB13 MPZ TRIM71 ECRG4 PTK7 FCN1 MT1X GABRQ CXCR1 RIMBP3C EPHA3 PDGFB HLA-DPA1 HPR SCIMP MT2A NPNT SLC7A2 LILRB2 SPOCK1 DTNA EREG VCAN HP NPY5R CCL2 NRG1 PCSK9 GRIA2 EPHB2 PNP LILRA2 PCDHB2 ZFP36 SKAP1 DBN1 SIGLEC1 GDF2 RIMBP3 TLR4 CRIPTO ECT2 GNAO1 ADGRB2 CCR6 DCX EMX1 SLC38A2 STMN3 NLRP12 SLC6A20 SNAP25 CD1D CD244 GBP2 TNFSF11 PPARGC1A ZIC2 VNN1 NES IGF2BP3 SOX11 AGPAT2 TEK STMN2 GSDME ADM FPR1 UNC13A KCNQ3 PAFAH1B3 CHRM2 HTR3B GMFB SOX9 C8B ROBO2 CCN2 CAMK2B CD200 ZIC5 IL6 PDE7B GCH1 DUOX2 SLC12A2 NAV3 S100A8 SOX4 SLC6A13 PTGER2 APBA1 FGG TPX2 GRM7 IL1B GABRR3 MYEF2 ACSL4 CRIM1 PCK1 AMH RAMP3 MFSD2A GABBR2 SLC22A1 PCDHB11 ADGRV1 DUSP1 HTR2A IL33 JAG1 CRP MTARC2 ALKAL1 MTR ADRA2A NOX4 EHHADH NRXN1 MFSD6 IL1RAPL1 GBA1 CD14 MSMP CLSPN CCBE1 SLC7A8 ST3GAL6 GSN MAP2K1 CFP DLL4 LGALS3 SIX4 NPTX2 IGFBP6 TENM1 ORM2 HTR1D SFRP1 PTPRT LTK SYT10 CAPG FPR2 SPINK5 ROBO1 FGA SLC5A3 IGF1 AXL ADRA2B ADGRG6 PCDHB5 ODAM

Column: JMV-97-e70742-s005.xlsx-Suppl_Table_3a-Unnamed_54
Genes (60): CPE NXPH4 B3GNT5 PROK2 CCL18 ATP8A2 IL10 LTF WNT2B ITGB1 DUSP10 IRF1 NR2E1 RGS1 NRN1 TNFAIP6 HOMER3 TIAM2 CCL20 PCSK9 IL4 SYAP1 VNN1 NOG GATA2 IL1R1 CAMKK1 RC3H2 CYBB LHX4 CCL4 PPARG TPST1 OLFM1 SACK1D CXCL16 RBMX INHBB VSIG4 WDR5 BPI RAPGEF2 LRG1 ALOX15B TMIGD3 CCR3 VLDLR MMP8 CEACAM1 TNFAIP3 THBS1 EGR1 FLRT1 NLRC4 NFKBIZ ITGB8 SPRY2 PTGDR2 ADM PADI2

Column: JMV-97-e70742-s005.xlsx-Suppl_Table_3a-Unnamed_163
Genes (59): TNFAIP6 IRF1 IL1R1 PROK2 CYBB RBMX ATP8A2 PPARG TIAM2 SYAP1 RC3H2 LHX4 VLDLR RGS1 EGR1 IL4 HOMER3 THBS1 ITGB1 VSIG4 VNN1 NLRC4 CPE CCL20 CAMKK1 WNT2B WDR5 CEACAM1 NRN1 ALOX15B CCR3 B3GNT5 OLFM1 ADM GATA2 LRG1 CXCL16 SACK1D TNFAIP3 RAPGEF2 INHBB PADI2 IL10 LTF PCSK9 ITGB8 TPST1 DUSP10 FLRT1 PTGDR2 NR2E1 CCL18 NOG BPI CCL4 NXPH4 MMP8 SPRY2 NFKBIZ

Column: JMV-97-e70742-s005.xlsx-Suppl_Table_3a-Unnamed_293
Genes (276): FOS TEK MT1X HOMER1 GDF2 NTF3 IL1RAP DCX MSH2 UBD STIL FGG IFI16 ANOS1 FGA CFP NRG1 ABCC9 LGALS3 ITGA6 TUBB2B ERC2 PDE7B TLR4 CXCR2 EREG HLA-DRB3 SLC38A2 SIGLEC1 CSPG5 PCDHB11 NQO1 ORM2 WDR62 CD200 CACNA1A HLA-DRA CCL2 SAA1 CXCL2 HLA-DQA2 TGFB2 MDK SLC7A2 GAD1 GMFB SKAP1 NPTX2 SPOCK1 HAND2 BCAN CAPG IL33 DLX5 SERPINI1 PCDHB13 CRP CD14 MEFV GABRE PTGS2 AVPI1 NES MBL2 PTGIS IGF1 SLC22A3 MAP2K1 CD244 GSN FPR1 SYT5 CRIM1 GBA1 DDT KCNQ3 TREM1 IRAK1 IL6 ADGRG6 VNN1 FCGR2B IGF2BP2 SIX1 IL7R RAMP3 C8A DTNA EPHB2 SPINK5 ADM ADRA1B NOX4 FGR CCL18 GRIN2A TREM2 PDE2A CCL19 HPR GABBR2 SORL1 ANGPT1 CXCL11 RETREG1 HTR2A NAP1L1 NDNF ECT2 PTK7 IRF8 PCDHB2 IGF2BP3 C9 CD1D SLC5A3 AGTR1 ST3GAL6 OSMR NTRK3 DBH CDH8 GCH1 JCAD KIF14 HLA-DPA1 BMP5 FFAR2 CHRM2 LIFR IL1RAPL1 NGF BMP7 TPX2 DUOX2 CCR6 GRIA2 GABRP APBA1 PNP S100A8 CAMK2B CRIPTO CCL14 CD4 MYEF2 STMN2 PPARGC1A MPZ NAV3 HTR1D IGFBP6 GBP2 CCN2 RACGAP1 CTSE SLC6A13 AGPAT2 SLC5A1 TENM1 HP FPR2 HLA-DRB5 UNC13A CHI3L1 CRHBP FGB HTR3B S100A12 CYP1B1 CD24 C6 JAG1 ADCY1 VAX2 PDGFB VCAM1 CCR1 GRIN2B INAVA ARHGEF2 EGR1 VCAN C8B AXL TNFSF11 MSI1 CXCR1 MTARC1 NPY5R GSDME MTARC2 IL11 STMN3 LILRB2 SLCO2B1 PLP1 THBS1 LTK ODAM TENM3 HMOX1 LILRA2 XCL1 ADGRB2 ACKR3 CHRNA3 PTGFR CXCL6 SHH ADRA2A GABRQ FCN1 CXCR4 DLX6 ROR2 CTSV CSF3R SOX11 MARCO GNAO1 PTPRT ADRA2B GHR HTR4 C7 AMH GRM7 MNX1 EHHADH SNAP25 BMP2 SLC6A20 SFRP1 DBN1 SHMT1 PTGER2 SLC4A4 ORM1 MAP1B CTSL NRXN1 IL1B ROBO1 HTR1F SOX4 IFI30 HAPLN1 CCL20 SHOX2 IL13RA2 TASL MFSD6 PLPPR1 SLC22A1 DUSP1 SLC1A3 PCK1 PAFAH1B3 CHRNA4 ZFP36 MTR ADAM22 EMX1 S100A9 MT2A LYZ SLC12A2 LILRB1 ACSL4 CXCL12 EPHA3 SLC7A8 ADGRL3 CLU SOX9

Column: JMV-97-e70742-s005.xlsx-Suppl_Table_3c-Output_table_with_gene_coefficient_contributions_to_control_negative_and_infected_positive_groups_input_for_densityplot_on_Figure_3c; JMV-97-e70742-s005.xlsx-Suppl_Table_3c-Unnamed_8
Genes (315): NAP1L1 ZIC2 IL6 RETREG1 MSH2 ECRG4 HLA-DRB5 TASL HAPLN1 RAMP3 THBS1 ACSL4 GNAO1 GHR ROBO1 ADRA2B TLR4 CRHBP B3GNT5 DDT SIGLEC1 PCDHB14 DTNA LILRA2 C9 PTGFR CD1D CCN2 ZFP36 EREG IL1B DUOX2 DLX6 HLA-DRA NTRK3 RIMBP3B FPR1 UNC13A IRX3 CCL14 FCN1 DUSP1 CRIM1 VXN EPHA3 SLC6A13 TPX2 NDNF ACKR3 PAFAH1B3 TAFA4 ST3GAL6 SOX9 BMPER ORM1 MT2A ROBO2 ZIC5 CD14 ROR2 BMP7 ADGRB2 IL1RAP TMIGD3 PDE7B SKAP1 KCNQ3 GRIA2 PDE2A IGFBP6 CHI3L1 SLC12A2 SYT5 MAP1B CHRNA3 HLA-DPA1 SHMT1 SIGLEC16 CTSE EPHB2 PTGIS CTSV LYZ PPARGC1A VCAN CCR1 PCK1 VNN1 IGF1 IL1RAPL1 MT1X JAML GRM7 AXL C6 HTR4 CXCR4 TSLP NAV3 HAND2 SPOCK1 MPZ NPNT MARCO TREM1 C7 RACGAP1 GDF2 SORL1 NFAM1 ADRA2A FOS HTR1F IL33 DLL4 FCGR2B IRF8 PNP CCL18 TGFB2 SIX1 SOX4 GSN SLC5A1 TENM3 ADM PCDHB13 SLC7A2 ERC2 DBH LIFR GSDME CXCL2 SIX4 DLX5 CD244 GRIN2B MYEF2 S100A8 LTK GMFB CSPG5 EHHADH CXCR2 NTF3 PDGFB SLC5A3 APBA1 NPY5R EGR1 GBP2 SNAP25 ADGRV1 IFI16 CFP CXCL6 MFSD2A ADAM22 OSMR SCIMP SERPINI1 FPR2 HP CLU PLPPR1 RIMBP3C JAG1 C8A GABRE CACNA1A S100A12 HLA-DQA2 SLC22A3 CLSPN PTGER2 MSI1 TUBB2B EGR2 RIMBP3 EMX1 ITGA6 NRXN1 CXCL12 STMN3 FGA VAX2 FFAR2 CRP NLRP12 PCDHB5 GBA1 TEK AGTR1 SLC38A2 TRIM71 FGB NQO1 TNFSF11 SOX11 CAMK2B PLP1 FGG ANOS1 CXCL11 SLC4A4 CDH8 PCDHB2 BMP2 DCDC2 SAA1 HTR2A AMH CHRM2 LGALS3 CYP1B1 GCH1 TENM1 ADGRG6 ADGRL3 SULF2 DISP3 GABRR3 MTR DBN1 CTSL MDK IGF2BP2 NGF CRIPTO BCAN MTARC1 MAP2K1 DMBX1 CD4 IFI30 MBL2 STIL NPTX2 INAVA LILRB1 MFSD6 HOMER1 GABRP FGR CHRNA4 BMP5 ALKAL1 HTR1D PTPRT LILRB2 CXCR1 STMN2 JCAD PTGS2 ECT2 NES GABRQ UBD CCL20 ANGPT1 CSF3R ARHGEF2 SPINK5 AVPI1 SLCO2B1 SYT10 S100A9 XCL1 SLC22A1 IL13RA2 IL11 IL7R DCX PTK7 HMOX1 SHH SFRP1 SLC1A3 GRIN2A MEFV ADRA1B CD24 NRG1 SHOX2 HTR3B C8B GAD1 SLC6A20 TREM2 MTARC2 CCBE1 RHEX IGF2BP3 WDR62 ADCY1 SLC7A8 HPR NOX4 IGF2BP1 PCDHB11 VCAM1 CAPG MNX1 AGPAT2 PCSK9 ORM2 MSMP CCL2 KIF14 CCR6 ODAM CCL19 GABBR2 IRAK1 CD200

Column: JMV-97-e70742-s005.xlsx-Suppl_Table_3c-Unnamed_4
Genes (59): PROK2 IL4 PPARG ATP8A2 GATA2 RAPGEF2 TPST1 HOMER3 LTF EGR1 ITGB1 TIAM2 VSIG4 ITGB8 WDR5 TMIGD3 FLRT1 NXPH4 TNFAIP6 CCL4 LRG1 NFKBIZ CAMKK1 RGS1 NOG RBMX B3GNT5 THBS1 OLFM1 PTGDR2 DUSP10 NLRC4 INHBB PCSK9 CCL18 MMP8 SYAP1 CCR3 NRN1 PADI2 SACK1D TNFAIP3 SPRY2 CEACAM1 IL1R1 CCL20 ALOX15B BPI CYBB RC3H2 WNT2B IRF1 NR2E1 VLDLR VNN1 CXCL16 IL10 CPE LHX4

Column: JMV-97-e70742-s005.xlsx-Suppl_Table_3c-Unnamed_12
Genes (58): THBS1 FLRT1 INHBB TPST1 CXCL16 PROK2 TNFAIP6 CAMKK1 PPARG NLRC4 HOMER3 NR2E1 OLFM1 WNT2B CCL20 ITGB8 SYAP1 VNN1 SPRY2 LRG1 IL10 ITGB1 LTF CCL18 TIAM2 VSIG4 MMP8 IL1R1 IL4 PCSK9 ATP8A2 RAPGEF2 VLDLR RC3H2 B3GNT5 NRN1 CYBB CCR3 CPE IRF1 ALOX15B WDR5 RBMX TNFAIP3 SACK1D NXPH4 PADI2 DUSP10 BPI RGS1 NFKBIZ PTGDR2 CCL4 LHX4 CEACAM1 EGR1 GATA2 NOG

Column: JMV-97-e70742-s005.xlsx-Suppl_Table_3c-Unnamed_16
Genes (275): IL1B IGF2BP3 AGTR1 C9 GRM7 HLA-DPA1 TENM1 IL6 CXCL6 NRG1 GCH1 GABRE GMFB ADCY1 LYZ ROR2 HTR3B S100A12 IL1RAPL1 RAMP3 DUOX2 CHI3L1 VAX2 CXCR1 TASL CACNA1A LTK CXCL12 SLC1A3 C7 SLC22A3 IGF1 FOS C8A TNFSF11 IFI30 DUSP1 TPX2 LILRB1 CD4 CCN2 CHRNA4 STMN2 RETREG1 GRIA2 SLC5A1 VCAN S100A8 CCL20 CAPG HTR1F CD14 GSDME MAP1B MARCO EREG PPARGC1A MTR ORM1 FCN1 CSPG5 CD244 MDK CRIPTO CYP1B1 HLA-DRB5 PTGIS EPHA3 SLCO2B1 GRIN2B SIGLEC1 ST3GAL6 PLPPR1 CTSL APBA1 SLC4A4 TENM3 HTR4 SLC6A20 JCAD BMP7 SORL1 ADRA2B IGFBP6 AVPI1 IL11 GABBR2 TEK EPHB2 PTGS2 LIFR CCL18 RACGAP1 LILRB2 PDE2A S100A9 ADGRB2 SLC12A2 FGG FPR1 HTR1D FGB IL13RA2 ECT2 DTNA ANGPT1 PAFAH1B3 MT2A ERC2 HOMER1 EGR1 PTK7 SKAP1 JAG1 PTPRT GABRQ EHHADH SLC22A1 ADRA2A MPZ CXCL2 CFP TLR4 TGFB2 PLP1 PDGFB BMP2 ODAM LGALS3 SLC5A3 MSH2 BCAN CD200 THBS1 SLC6A13 SPOCK1 TUBB2B STIL CXCR4 SLC7A2 PNP PCDHB13 UNC13A EMX1 CRHBP AMH WDR62 MT1X CXCR2 MTARC1 DLX6 NRXN1 CD1D ADM MNX1 HLA-DRA HAPLN1 IGF2BP2 PTGFR CCL2 UBD ADGRL3 CXCL11 HLA-DRB3 NOX4 GAD1 GBP2 SOX9 FGA VNN1 LILRA2 SOX11 SAA1 IRAK1 IL33 AGPAT2 CCR6 ADRA1B CD24 IL1RAP SLC7A8 SHH GSN CTSE KCNQ3 NAP1L1 GNAO1 GHR AXL IFI16 STMN3 MTARC2 ARHGEF2 HP CAMK2B ROBO1 DCX FCGR2B PCDHB11 XCL1 CRP PCK1 ORM2 DBN1 NQO1 BMP5 C8B SERPINI1 ADAM22 CTSV DDT TREM1 SFRP1 NGF CLU SOX4 HAND2 MBL2 MSI1 GDF2 NPTX2 INAVA CRIM1 MFSD6 C6 HMOX1 CDH8 CSF3R FPR2 VCAM1 CHRM2 SHMT1 ACKR3 SHOX2 ADGRG6 NPY5R KIF14 DBH ZFP36 CHRNA3 NTF3 MYEF2 ITGA6 CCL19 ANOS1 ACSL4 DLX5 NTRK3 TREM2 SNAP25 SYT5 SPINK5 NDNF HLA-DQA2 IL7R PTGER2 CCR1 FGR CCL14 HPR NES OSMR MEFV HTR2A FFAR2 NAV3 GABRP GRIN2A PCDHB2 SIX1 SLC38A2 MAP2K1 IRF8 GBA1 PDE7B

Column: JMV-97-e70742-s005.xlsx-Suppl_Table_3d-Input_data_for_the_25_genes_that_contribute_most_to_the_control_group_and_the_25_genes_that_contribute_most_to_the_infected_group
Genes (50): RETREG1 TRIM71 VXN EGR2 CD4 CCL20 ACKR3 GCH1 CHRNA3 C8B SIGLEC16 IL1RAPL1 C7 STIL SHOX2 PPARGC1A DLX5 MDK FPR1 SLC5A1 SHH MARCO ADRA1B TNFSF11 SLC12A2 CCL14 PTGIS MFSD6 CCL18 GRM7 PTGFR GHR SLC22A3 AXL SLC4A4 NLRP12 GDF2 ADM CLSPN ARHGEF2 ADGRB2 LIFR B3GNT5 C9 SIX1 CAPG GRIN2B SPOCK1 PDGFB CHRNA4

Column: JMV-97-e70742-s005.xlsx-Suppl_Table_3d-Unnamed_4
Genes (48): DUSP10 NXPH4 CCL4 HOMER3 VNN1 PROK2 LTF ITGB8 IRF1 SACK1D CPE ATP8A2 TPST1 CAMKK1 RC3H2 PADI2 CCL18 TMIGD3 LHX4 CEACAM1 PPARG CYBB CCL20 TIAM2 RBMX NFKBIZ INHBB PCSK9 EGR1 MMP8 WDR5 CCR3 NOG ALOX15B NRN1 PTGDR2 BPI VSIG4 VLDLR SYAP1 OLFM1 GATA2 TNFAIP6 CXCL16 IL1R1 FLRT1 TNFAIP3 B3GNT5

Column: JMV-97-e70742-s005.xlsx-Suppl_Table_3d-Unnamed_8
Genes (50): ADGRG6 CXCR2 IGFBP6 PDE2A GABBR2 STMN3 SULF2 ADAM22 MSI1 PCDHB14 DBH LILRB1 EGR1 MNX1 ZIC5 CSF3R LIFR CXCR1 PLP1 RAMP3 TNFSF11 NRG1 UNC13A CAPG S100A8 SCIMP C6 EPHB2 PTGS2 UBD DCX CLSPN S100A12 NLRP12 CCBE1 NRXN1 PAFAH1B3 RIMBP3C BCAN NPTX2 PTGFR CCN2 TENM3 BMP5 CXCR4 TPX2 VNN1 MFSD2A DMBX1 SOX9

Column: JMV-97-e70742-s005.xlsx-Suppl_Table_3d-Unnamed_12
Genes (50): ATP8A2 NRN1 LRG1 LTF HOMER3 IL10 SYAP1 PTGDR2 VSIG4 CPE GATA2 IL4 OLFM1 NFKBIZ TPST1 SACK1D CAMKK1 NR2E1 LHX4 IRF1 INHBB TIAM2 PROK2 TNFAIP6 CYBB NLRC4 VNN1 CEACAM1 PCSK9 CXCL16 ITGB8 ITGB1 FLRT1 CCR3 EGR1 CCL18 B3GNT5 DUSP10 RBMX THBS1 CCL4 WDR5 WNT2B NOG CCL20 SPRY2 PADI2 ALOX15B TNFAIP3 RGS1

Column: JMV-97-e70742-s005.xlsx-Suppl_Table_3d-Unnamed_16
Genes (50): HLA-DQA2 SFRP1 LILRA2 MYEF2 PTGIS TASL MFSD6 CXCR1 ADRA1B RETREG1 CD1D PTGS2 IGFBP6 PDE7B ADRA2A TLR4 MDK SLC6A13 PLPPR1 ORM1 FGA GSDME NOX4 MPZ MARCO IFI16 HP XCL1 ERC2 CFP IL1RAP HTR1F SLC22A1 ANOS1 GSN VAX2 PNP CRIM1 MBL2 CDH8 EREG EPHB2 PTGER2 WDR62 IRF8 IL33 HAPLN1 SKAP1 CD24 LYZ

Column: JMV-97-e70742-s005.xlsx-Suppl_Table_4a-Unnamed_8
Genes (21): TAFA4 MMP9 NSG1 IGSF21 NRN1 CACNA1A GRM7 RAB3B AMPH KCNC1 ZDHHC8 ACP4 OLFM1 ACAN CACNA1E PLPPR4 ADGRL3 INSYN1 CPLX2 SYN2 LRRTM1

Column: JMV-97-e70742-s005.xlsx-Suppl_Table_4a-Unnamed_22
Genes (16): TMEM163 ADGRB3 ITGB1 VLDLR ACHE RBMX NPTX2 NRG1 PLK2 GRK3 SYNGAP1 ADRA2A ADD2 CNTN1 HOMER3 RPL10A

Column: JMV-97-e70742-s005.xlsx-Suppl_Table_4b-Unnamed_19
Genes (14): KCNC1 RAB3B INSYN1 PAK5 ADGRL3 ACP4 ACAN GRM7 PLPPR4 SEPTIN5 CPLX2 SEPTIN3 CACNA1A TAFA4

Column: JMV-97-e70742-s005.xlsx-Suppl_Table_4b-Unnamed_34
Genes (10): LRRTM1 IGSF21 AMPH CACNA1E OLFM1 SYN2 NRN1 NSG1 MMP9 ZDHHC8
